Gene lists read by software from the paper's tables and supplementary files (Rummagene). Names were converted to human gene symbols, whatever the organism studied; row order is not kept.

Genes (10): GALNT2, MED1, MED26, NELFA, NELFE, PDIA3, RPRD1A, RPRD1B, SUPT4H1, VDAC1
Column: elife-79116.pdf-6-POLR2E

Paper: PMC9728996
